Paper: PMC9938714
Source: Rummagene, which extracts columns of genes from supplementary tables. Genes are given as human symbols even where the study used another organism, and not in the table's order.

Column: v1.xml-Table_1-Unnamed_0
Genes (10): CAV1, CDC20, FRZB, GPHA2, IFITM3, SOX17, STMN1, TSPAN7, TXNIP, UBE2C
